Gene lists read by software from the paper's tables and supplementary files (Rummagene). Names were converted to human gene symbols, whatever the organism studied; row order is not kept.

Genes (26): MYC, POLR2A, EGR1, TEAD4, SRF, CEBPB, NR2F2, FOSL2, ZNF217, RAD21, FOXM1, SIN3A, TCF7L2, TAF1, ESR1, GATA3, ELF1, CTCF, MAX, PML, TCF12, FOXA1, E2F1, HDAC2, JUND, RXRA
Column: 13059_2015_851_MOESM4_ESM.docx-0-TF

Genes (37): XRCC4, BDP1, ATF3, POLR2A, EGR1, MYC, RAD21, NFE2, GATA1, GTF2B, SMARCB1, HEY1, GABPA, GATA2, NFYA, FOS, MAX, TAF1, STAT1, NFYB, GTF3C2, ZNF263, SMARCA4, REST, POLR3A, USF1, BRF1, BRF2, SIRT6, JUND, SIX5, JUN, STAT2, NELFE, SPI1, SIN3A, SRF
Column: 13059_2015_851_MOESM4_ESM.docx-1-TF

Paper: PMC4716632
